Paper: PMC4635194
Gene lists read by software from the paper's tables and supplementary files (Rummagene). Names were converted to human gene symbols, whatever the organism studied; row order is not kept.

Column: bcj201585x2.docx-1-Patient_ID
Caption: Click here for additional data file
Genes (7): KIZ SEMA6A SLC25A37 LRTM1 SCYL1 PITHD1 ACOT13
